Paper: PMC11348425
Source: Rummagene, which extracts columns of genes from supplementary tables. Genes are given as human symbols even where the study used another organism, and not in the table's order.

Column: ol4c02515_si_001.pdf-12-Atom
Genes (9): C8A C4A C5 C2 C3 C9 C7 C12orf57 C6

Column: ol4c02515_si_001.pdf-13-Atom; ol4c02515_si_001.pdf-15-Atom
Genes (6): C6 C3 C2 C4A C5 C7

Column: ol4c02515_si_001.pdf-13-Atom_1; ol4c02515_si_001.pdf-15-Atom_1
Genes (7): C7 C8A C6 C3 C5 C4A C2

Column: ol4c02515_si_001.pdf-14-Atom
Genes (5): C4A C12orf57 C8A C7 C5

Column: ol4c02515_si_001.pdf-15-Atom_2
Genes (8): C8A C9 C7 C4A C5 C2 C3 C6
